Gene lists read by software from the paper's tables and supplementary files (Rummagene). Names were converted to human gene symbols, whatever the organism studied; row order is not kept.

Genes (1958): A2M, AAR2, AARS1, ABCA4, ABCA8, ABCC6, ABCC8, ABHD12B, ABHD8, ABLIM3, ACAD10, ACADL, ACAN, ACAP1, ACBD3, ACBD5, ACCS, ACE, ACHE, ACO2, ACR, ACSL1, ACSL6, ACSM1, ACTA2, ACTG1, ACTMAP, ADAD1, ADAM18, ADAM29, ADAM32, ADAMTS12, ADAMTS17, ADAMTSL2, ADAMTSL5, ADCY3, ADCY4, ADGRE1, ADGRE3, ADGRG5, ADGRV1, ADH1C, ADISSP, ADNP, ADRA1D, ADRB1, ADRM1, AGAP6, AGRP, AGTR2, AGXT2, AHDC1, AK4, AK8, AK9, AKR1B10, AKT1S1, ALDH1A2, ALDOA, ALKBH2, ALOX12, ALPK1, ALPK2, ALPK3, AMELY, AMHR2, ANG, ANGEL2, ANGPT4, ANGPTL3, ANGPTL7, ANKRD11, ANKRD34A, ANKRD63, ANO8, ANOS1, ANXA6, AP1B1, AP1M2, AP1S3, AP2A2, AP5S1, APBB1IP, APCDD1, APEX2, APLNR, APLP1, APOC1, APP, AQP10, AQP2, AQP3, AQP8, ARAP2, AREL1, ARF5, ARG1, ARHGAP22, ARHGAP6, ARHGEF10L, ARHGEF12, ARHGEF38, ARHGEF40, ARID3C, ARL2BP, ARMC5, ARMC6, ARMH1, ARPP21, ASB10, ASB18, ASCL4, ASMTL, ASPHD1, ATAD5, ATF4, ATF7, ATG16L2, ATG4D, ATP10A, ATP12A, ATP1A2, ATP1B2, ATP1B3, ATP4B, ATP5F1D, ATP6V0C, ATR, AVIL, AVP, AVPI1, AXL, AZU1, B3GALT1, B3GAT1, B3GNT2, B3GNT4, BAG2, BAHD1, BANF2, BARX1, BASP1, BCKDHB, BCL2L1, BCL7A, BEX5, BHLHE23, BICC1, BICRA, BIN2, BLTP2, BMI1, BMP7, BMP8B, BMX, BNIP2, BOK, BPIFB3, BRCA2, BRD2, BRD3, BRF1, BRPF1, BSDC1, BSND, BTBD18, BTG2, BYSL, C12orf75, C16orf86, C17orf107, C19orf38, C19orf44, C19orf73, C1QTNF1, C1QTNF2, C1orf74, C2, C22orf31, C2CD2L, C2CD3, C2CD4D, C3orf80, C4orf36, C7orf33, C7orf57, C8B, C8orf74, C9orf50, CA11, CABP4, CACNA1S, CACNG1, CAD, CALB2, CALY, CAND2, CANT1, CAPN2, CASC3, CASR, CASZ1, CATIP, CATSPERG, CATSPERQ, CAVIN2, CBY3, CC2D1A, CCDC102A, CCDC160, CCDC180, CCDC184, CCDC27, CCDC54, CCDC62, CCDC74B, CCDC83, CCDC85C, CCDC90B, CCDC92, CCER1, CCIN, CCK, CCKAR, CCL13, CCL24, CCL28, CCL3, CCM2, CCN2, CCNB3, CCNG1, CCNJL, CCNK, CCNY, CCT8, CD151, CD1A, CD300A, CD300LF, CD34, CD40, CD53, CD72, CD82, CD83, CD96, CD99L2, CDC20B, CDC42BPG, CDC42EP4, CDC42EP5, CDCA2, CDCA4, CDCA5, CDH16, CDH22, CDH5, CDH6, CDH7, CDHR2, CDHR3, CDK3, CDKN1A, CEACAM3, CEACAM8, CEBPD, CELA2B, CENATAC, CEP164, CEP57, CER1, CETN1, CFAP221, CFAP276, CFAP36, CFAP47, CFAP52, CFAP61, CFC1, CHI3L2, CHMP1A, CHP1, CHRM4, CHRM5, CHRNA10, CHRNB2, CHRNG, CHST1, CHST15, CHST4, CHST5, CIC, CIMAP1A, CIMAP1B, CIMAP2, CKAP4, CKB, CLCN4, CLDN12, CLDN25, CLDN4, CLEC10A, CLEC16A, CLEC2L, CLEC4A, CLK1, CLK2, CLK3, CLMN, CLNK, CLU, CMIP, CMTR1, CNDP2, CNGA1, CNGA4, CNKSR1, CNN3, CNNM1, CNOT6L, CNTD1, CNTFR, CNTN2, COBLL1, COCH, COL15A1, COL16A1, COL1A2, COL27A1, COL4A2, COL4A4, COL5A3, COL8A2, COL9A1, COLEC10, COLGALT1, COPA, COPRS, COPS9, COPZ2, CORO1B, COX4I2, COX6A2, COX8C, CPA4, CPB1, CPEB1, CPEB3, CPED1, CPNE9, CPSF6, CPSF7, CPTP, CRACR2B, CRAMP1, CRAT, CRB1, CRCT1, CREB5, CRISPLD2, CRK, CRKL, CRLF1, CRTC2, CRYBA2, CRYGB, CRYM, CSAG3, CSF2, CSGALNACT2, CSHL1, CSMD2, CSN2, CSNK1A1L, CSNK1E, CSRNP1, CST4, CTAGE4, CTAGE9, CTCF, CTNNA1, CTNNBL1, CTPS2, CTRL, CTSB, CTTNBP2, CTTNBP2NL, CXCL6, CXCL8, CXCL9, CXXC1, CYGB, CYLC1, CYP2C8, CYP2F1, CYP2R1, CYP2W1, CYP4A22, CYP4F22, CYP7B1, CYP8B1, CYTH2, DAB2, DACH1, DACH2, DACT3, DAPK1, DAPK2, DAZ3, DBH, DBNDD1, DBNL, DCAF15, DCAF16, DCAF8L1, DDAH2, DDHD1, DDR2, DEDD2, DEFB108B, DEFB116, DEFB121, DEFB4A, DENND10, DENND6B, DEPDC7, DHCR7, DHX34, DHX37, DHX8, DIPK1B, DIRAS1, DIRAS2, DIXDC1, DLK2, DLL1, DLL4, DMRT3, DNAAF2, DNAAF5, DNAJA3, DNAJB13, DNAJC11, DNAJC12, DNAJC13, DNAJC19, DNAJC3, DOCK3, DOCK4, DOCK7, DOK4, DOK5, DPF2, DPPA2, DPPA3, DRD5, DSC3, DSCAML1, DSG3, DTL, DTX3L, DTX4, DUOXA1, DUS2, DUSP1, DUSP14, DUSP16, DUSP5, DUSP8, DUXA, DYDC2, DYNC2H1, DYNLT1, E2F3, EBF3, ECHDC3, EDARADD, EDN1, EEF2, EFHB, EFNA2, EFNB2, EFTUD2, EGFL6, EGFL8, EGR2, EHD4, EHMT1, EID2B, EIF2AK4, EIF3A, EIF3CL, EIF4E, EIF4G3, ELFN1, ELK3, ELL3, EMD, EMID1, EMILIN1, EMILIN3, EML2, EMX1, ENAM, EPB41L1, EPB41L2, EPHA4, EPHA5, EPHA6, EPO, EPS15, ERF, ERGIC1, ERLIN1, ESM1, ESPN, ESRRB, ESYT1, EVI5, EVI5L, EVPL, EXD2, EXOC3L2, EXT1, EXTL1, EZR, FA2H, FADS1, FADS6, FAM156B, FAM163B, FAM168A, FAM170B, FAM180B, FAM186B, FAM25C, FAM53A, FAM78A, FAM89A, FANCE, FARP2, FARSA, FAT2, FATE1, FBF1, FBXL14, FBXL16, FBXL18, FBXL20, FBXL7, FBXO10, FBXO16, FBXO39, FBXW4, FCER1A, FCGR2A, FCSK, FDCSP, FDX2, FER1L6, FERMT1, FGD5, FGF11, FGF7, FHDC1, FIZ1, FKBP15, FKBP1A, FKBP5, FLNB, FLOT2, FLRT2, FLVCR1, FMO1, FN3KRP, FNBP1L, FNDC11, FNIP2, FNTB, FOSL2, FOXA2, FOXC2, FOXK1, FOXK2, FOXL2NB, FOXP3, FOXQ1, FOXR1, FOXRED1, FOXS1, FPGT-TNNI3K, FPR1, FRRS1L, FRS3, FSCN1, FSTL1, FSTL3, FSTL4, FTHL17, FTSJ3, FUT4, FUT7, FUT9, FXR2, FZD2, FZD6, GAB2, GABRA5, GABRG3, GADD45A, GAGE12F, GAGE13, GAGE2E, GALNT14, GALNT18, GALNT6, GALNT7, GAPDH, GAPDHS, GARNL3, GAS6, GATC, GBA1, GBF1, GCHFR, GCNA, GDF7, GDPD5, GFOD1, GFRAL, GFUS, GGTLC1, GID8, GIGYF1, GIMAP1, GIMAP5, GJA9, GK2, GLA, GLB1L, GLB1L3, GLI4, GLTPD2, GLYAT, GM2A, GMDS, GNA11, GNAQ, GNL1, GOLPH3, GOLT1A, GORASP2, GP9, GPANK1, GPIHBP1, GPLD1, GPR149, GPR152, GPR157, GPR18, GPR183, GPR20, GPR26, GPR27, GPR31, GPR55, GPR62, GPR63, GPR88, GPRIN3, GPX3, GRHL3, GRIK5, GRK5, GRK7, GRM1, GRM6, GRN, GSC, GSDMA, GSDMD, GTF2A1, GTF2F1, GTF2IRD1, GTF3C5, GTPBP6, GTSF1L, GUCY2D, GUK1, H1-7, H2BC12, H3-4, H3C1, H3C6, HADH, HAND1, HAO2, HAVCR2, HBA1, HCAR2, HCN2, HCN3, HCRTR1, HDAC9, HDC, HDLBP, HEG1, HELZ, HGFAC, HGSNAT, HHATL, HHEX, HHLA2, HIBADH, HIGD1C, HIP1, HLA-C, HLA-DRA, HMG20A, HMGN2, HMGXB3, HNF1A, HNRNPH2, HNRNPLL, HOGA1, HOMER2, HOMER3, HOMEZ, HORMAD2, HOXC5, HOXD1, HPDL, HRH2, HRK, HSD11B1, HSD11B2, HSF4, HSP90AB1, HSPA12B, HTR6, HTR7, HTRA3, ID1, IDH1, IER2, IER3, IFFO2, IFI16, IFNE, IFT54, IGFBP2, IGSF10, IL12B, IL12RB2, IL17A, IL1A, IL1B, IL1R2, IL23R, IL27RA, IL31RA, IL34, IL38, IL6R, ILDR2, ILF3, ILK, IMP4, INA, INHBC, INPP4B, INPP5D, INSM1, IPO4, IPO9, IQCF1, IRAK1, IRF3, IRX4, ISX, ITGA3, ITGA5, ITGA6, ITGAM, ITLN1, IZUMO2, IZUMO4, JAK1, JAKMIP1, JAM3, JOSD2, JPH2, KASH5, KCNA4, KCNAB3, KCNB1, KCND2, KCNE2, KCNE4, KCNG3, KCNK10, KCNMB2, KCNN1, KCNQ3, KCNT1, KCNV2, KCTD10, KCTD11, KCTD12, KCTD17, KCTD5, KCTD6, KDELR1, KDM1B, KDM4E, KDM5D, KDR, KEAP1, KEL, KIAA0319, KIAA0408, KIAA0513, KIAA0930, KIAA1191, KIAA1549L, KIAA1755, KIDINS220, KIF18B, KIF19, KIF26A, KIF4B, KIFAP3, KIFC3, KIR2DL3, KIR3DL1, KIRREL1, KL, KLB, KLF1, KLF15, KLF6, KLF8, KLHDC7B, KLHDC8A, KLHL18, KLHL29, KLHL33, KLHL41, KLK4, KLK5, KLRC1, KLRD1, KPLCE, KPRP, KPTN, KRT16, KRT19, KRT2, KRT28, KRT31, KRT32, KRT34, KRT4, KRT6B, KRT6C, KRT71, KRT73, KRT76, KRT8, KRT9, KRTAP1-3, KRTAP10-6, KRTAP10-8, KRTAP11-1, KRTAP13-3, KRTAP17-1, KRTAP2-2, KRTAP20-3, KRTAP21-2, KRTAP22-1, KRTAP23-1, KRTAP3-3, KRTAP4-1, KRTAP4-11, KRTAP4-6, KRTAP5-1, KRTAP5-6, KRTAP6-1, KRTAP6-2, KRTAP6-3, KRTDAP, KYNU, LAD1, LAMA5, LAMP1, LAMTOR1, LANCL1, LARGE1, LARP1, LAT2, LBX1, LCE1A, LCE1C, LCE1D, LCE2B, LCE2C, LCE2D, LCE3C, LCE3E, LCE5A, LCN6, LCN8, LDB2, LENEP, LENG1, LEUTX, LGALS1, LGI3, LHX1, LHX8, LHX9, LIF, LILRA4, LILRB3, LIMA1, LIPA, LIPH, LMF2, LMNTD2, LMO1, LONRF3, LOX, LOXL2, LPA, LPAR1, LPAR4, LPCAT2, LPCAT4, LRP12, LRP4, LRRC19, LRRC25, LRRC32, LRRC47, LRRC55, LRRC59, LRRC61, LRRC75B, LRRC8A, LRRIQ1, LRTM3, LSAMP, LTB4R2, LTBP2, LTN1, LUC7L2, LY6D, LY6G6D, LYG2, LYL1, LYLDT1, LYN, LYRM9, LZTR1, MAB21L2, MAF1, MAGEA12, MAGEA3, MAGEA9B, MAGEC1, MAGEC3, MAGED2, MAGEL2, MALL, MANSC1, MAP1A, MAP2K1, MAP3K14, MAP6D1, MAP7D2, MAPK1, MAPK15, MARCKSL1, MARK2, MAST2, MBL2, MBTPS1, MC1R, MC2R, MC4R, MCCC2, MCF2L, MCHR2, MCM2, MCM7, MCRIP1, MDGA1, MED13L, MED14, MED20, MED9, MEI1, MERTK, METTL1, MFGE8, MFN2, MFNG, MIA, MIDEAS, MIDN, MIEN1, MIP, MISP, MKRN2, MLC1, MLF2, MLLT1, MLN, MMP16, MMP2, MOSPD1, MPG, MPP4, MPPED2, MPV17L2, MRC1, MRGPRG, MRGPRX2, MROH2B, MROH6, MRPL10, MRPS27, MRTFB, MSGN1, MSN, MT1B, MT1G, MTG1, MTHFD2, MTMR11, MTMR14, MTSS2, MUC21, MUC6, MUL1, MUS81, MVD, MVP, MX1, MYADML2, MYBL2, MYC, MYCBP2, MYCBPAP, MYH14, MYH3, MYH7B, MYMK, MYO1D, MYO1G, MYO3A, MZF1, N4BP2, NAA60, NADSYN1, NAGA, NANOGNB, NAPG, NAPSA, NAT16, NAT9, NCAN, NCAPH2, NCBP3, NCDN, NCK2, NDST2, NDUFV1, NECTIN2, NELFB, NFE2L1, NFIX, NFKBID, NFKBIZ, NGF, NGFR, NHERF1, NICN1, NID2, NKX2-4, NKX2-8, NLRP7, NMBR, NME3, NME6, NOL6, NOLC1, NOMO2, NOP53, NPAP1, NPAS2, NPAT, NPB, NPIPB3, NPM3, NPR1, NPR3, NR1H3, NR4A1, NRP2, NRXN1, NSG2, NSUN2, NSUN6, NSUN7, NT5C3B, NT5M, NTN4, NTN5, NUCB1, NUMA1, NUP153, NUP155, NUP62, NUTM2A, NXPH4, OAS3, OBSCN, OCA2, OLFM1, OLFM2, OMP, OPN1MW2, OR10A2, OR10A5, OR10A6, OR10G2, OR10G3, OR10P1, OR14C36, OR1I1, OR2AG1, OR2B11, OR2F1, OR2T1, OR2T11, OR4A16, OR4D2, OR4D6, OR4F17, OR4K1, OR51B5, OR51E1, OR52M1, OR56B1, OR5A1, OR5C1, OR5K3, OR6N1, OR6V1, OR7G2, OR8B12, OR8B2, OR8H1, OR8H3, OR8S1, OR9G1, OR9Q1, OR9Q2, ORAI3, ORM2, OSBP2, OSTF1, OSTM1, OTOF, OTOP2, OVCA2, OXNAD1, OXTR, P2RX3, P2RY14, P2RY2, P2RY4, P2RY6, P3H1, P4HA3, P4HB, PABPC1, PABPC3, PACSIN2, PAEP, PAFAH2, PAG1, PAGE5, PAPOLB, PAQR4, PAQR5, PAQR6, PARM1, PARP10, PARP16, PARPBP, PASK, PATL2, PAX5, PAX9, PBOV1, PCBP2, PCDH19, PCDHB12, PCDHGA5, PCGF2, PCNT, PCP4L1, PCYT1A, PDGFA, PDGFD, PDZD11, PDZK1IP1, PEAR1, PECR, PEDS1, PEX11G, PEX26, PFKP, PFN1, PGAM4, PGAP2, PGAP3, PGAP6, PGBD4, PGCKA1, PGF, PGGHG, PGLYRP4, PGM2L1, PGS1, PHAF1, PHB2, PHETA2, PHF8, PI4K2B, PIAS2, PIAS4, PICK1, PIEZO1, PIK3C2B, PIM2, PIM3, PINK1, PIP4P2, PIP5K1C, PIPOX, PITPNM3, PITX3, PJVK, PKHD1, PKIG, PKNOX2, PKP1, PLA2G12B, PLA2G2D, PLA2G4B, PLAC1, PLCB3, PLCD3, PLD2, PLD5, PLEKHF1, PLEKHG4B, PLEKHO1, PLEKHO2, PLG, PLIN3, PLK2, PLOD1, PLPP3, PLRG1, PLXNA1, PLXNA4, PLXNB1, PLXNB2, PLXND1, PMM2, PMPCA, PNCK, PNOC, POLM, POLR1H, POLR2E, POLR2J2, POLR3A, POLR3D, POM121L12, POMC, PORCN, POTEA, POU1F1, POU2F3, POU3F1, POU5F1, POU5F1B, PPAT, PPFIA4, PPM1E, PPME1, PPP1R12C, PPP1R15B, PPP6R1, PRAF2, PRAMEF5, PRAMEF6, PRAMEF7, PRAP1, PRDM15, PRDX6, PRH2, PRKAA2, PRKAB2, PRKAR1B, PRKCH, PRKG2, PRLH, PRMT9, PROB1, PROKR1, PROKR2, PROX2, PRPF38B, PRPF4, PRPF6, PRPF8, PRR12, PRR19, PRR21, PRRG4, PRSS1, PRSS33, PRSS35, PRSS36, PRSS48, PRSS50, PRSS55, PRSS56, PRUNE2, PSEN1, PSG7, PSKH2, PSMB2, PSMD3, PSMD5, PSMF1, PSORS1C2, PSPH, PTAFR, PTCD1, PTCRA, PTDSS1, PTDSS2, PTF1A, PTGDS, PTGER1, PTGS2, PTH2, PTN, PTPN14, PTPN20, PTPN9, PTPRR, PTPRT, PUS3, PYROXD2, R3HDM4, RAB19, RAB25, RAB6B, RAC3, RAD54L, RAET1E, RANGAP1, RAP2C, RAPSN, RASGEF1C, RASGRF2, RASSF4, RASSF9, RBM14, RBM3, RBM47, RBMXL3, RBP2, RCC1L, RCE1, RCN3, RCOR1, RDH5, REEP6, REG3A, REST, RETNLB, RETSAT, REX1BD, REXO4, RFTN1, RGL3, RGPD8, RHBDL2, RHBG, RHD, RHOBTB1, RHOJ, RHOT2, RHOXF2B, RIMS1, RING1, RINL, RIPK4, RIPOR3, RIPPLY1, RIPPLY3, RLN1, RNASEH2C, RNASEL, RND2, RNF112, RNF144A, RNF151, RNF167, RNF186, RNF19A, RNF19B, RNF222, RNH1, ROCK1, ROGDI, RPA4, RPGRIP1, RPL10A, RPL10L, RPL13, RPL13A, RPL8, RPRD2, RPS8, RPSA, RRM2, RRP1, RRS1, RSAD1, RSPO2, RTEL1, RTL6, RTN1, RTN4RL1, RTN4RL2, RTP2, RUMY1, S100A5, S100A7A, SACK1C, SAFB, SAG, SALL3, SAP18, SART1, SBK2, SBK3, SCAF4, SCAF8, SCG5, SCGB1D2, SCN7A, SCO2, SCRT1, SCTR, SCUBE3, SDC1, SDF4, SDHB, SEC24B, SEC31B, SEL1L3, SELENOW, SEMA3D, SEMA4B, SEMA5B, SEPTIN4, SERPINA9, SETD2, SETD7, SF3B3, SFI1, SFMBT2, SGIP1, SGK3, SGSH, SGSM1, SGSM3, SGTA, SH2B2, SH2D1A, SH2D3A, SH2D4B, SH3BP4, SH3BP5, SH3PXD2A, SH3RF3, SHC4, SHE, SHH, SHISA3, SHISA4, SHISAL2A, SHOX2, SIAH2, SIDT2, SIGLEC8, SIK2, SIN3B, SIPA1, SIRPA, SIRPB1, SIRT2, SKIC2, SLAMF8, SLC10A4, SLC10A6, SLC15A5, SLC16A2, SLC16A6, SLC16A8, SLC16A9, SLC1A6, SLC1A7, SLC22A13, SLC22A25, SLC22A31, SLC24A3, SLC24A5, SLC25A24, SLC25A41, SLC25A42, SLC26A11, SLC27A5, SLC34A1, SLC35C1, SLC35F6, SLC37A1, SLC39A1, SLC39A14, SLC39A7, SLC45A3, SLC47A2, SLC51B, SLC52A1, SLC52A2, SLC5A1, SLC5A11, SLC5A12, SLC6A4, SLC7A10, SLC7A13, SLC7A4, SLC7A5, SLCO4C1, SLF1, SLFN11, SLFN13, SLFNL1, SLTM, SMARCAL1, SMC1B, SMC4, SMIM13, SMN1, SMO, SMPDL3B, SNAP47, SNAPIN, SND1, SNRNP200, SNRNP70, SNX17, SNX20, SNX31, SNX8, SOAT2, SOCS5, SOD3, SOX12, SOX3, SOX7, SPACA1, SPACA3, SPACA4, SPAG8, SPANXB1, SPANXN2, SPANXN5, SPATA16, SPATA20, SPATA21, SPATA25, SPATA31A1, SPATA45, SPDEF, SPDYE5, SPEM1, SPHKAP, SPI1, SPICE1, SPIDR, SPIN1, SPINT1, SPMIP3, SPNS3, SPON2, SPP1, SPR, SPRR1B, SPRR2A, SPRR2D, SPRR2F, SPRYD3, SPSB3, SPTAN1, SQSTM1, SRA1, SRPK3, SSPN, SSTR4, SSTR5, ST6GAL2, STARD9, STK11IP, STK25, STOM, STON2, STPG3, STPG4, STT3A, STX10, SUGP1, SULT1A3, SULT1C3, SUOX, SUPT16H, SUSD2, SUSD5, SWSAP1, SYCE1, SYCE3, SYCN, SYMPK, SYN3, SYNE2, SYNE4, SYT2, SYTL1, TAAR8, TAC1, TAF8, TAFA1, TAFA3, TAFA5, TANC1, TARM1, TARS2, TAS2R38, TAS2R60, TAS2R9, TBATA, TBC1D10A, TBC1D10C, TBC1D22A, TBC1D3B, TBC1D3C, TBL1Y, TBXT, TCERG1, TCF21, TCF24, TCL1A, TCTN2, TEDC2, TEDDM1, TEK, TEKT1, TEPSIN, TESK1, TESMIN, TEX10, TEX29, TEX36, TFDP3, TFIP11, TFPI, TFPT, TFRC, TGFBRAP1, TGM1, TGM2, TGM7, THAP8, THAP9, THBS4, THNSL2, THOC5, TIGD3, TIMD4, TIMM29, TIMP4, TIPE3, TJAP1, TKTL1, TLR2, TM4SF18, TM9SF4, TMCO2, TMCO4, TMEM131, TMEM132C, TMEM151B, TMEM156, TMEM170B, TMEM176B, TMEM178A, TMEM184B, TMEM196, TMEM200A, TMEM209, TMEM219, TMEM253, TMEM31, TMEM61, TMEM63A, TMEM72, TMEM74B, TMEM86A, TMEM86B, TMEM9, TMEM97, TMEM98, TMIE, TNFAIP1, TNFRSF13C, TNFRSF6B, TNFSF14, TNIP2, TNNC1, TNNT1, TNP2, TNRC18, TNXB, TOLLIP, TOP3A, TP53AIP1, TPGS1, TPP1, TPSD1, TRA2A, TRABD2A, TRADD, TRAF3IP2, TRAFD1, TRAK2, TRAPPC14, TRAT1, TREML1, TREML2, TREX1, TRHR, TRIM41, TRIM46, TRIM47, TRIM50, TRIM68, TRMT2A, TRPM4, TSEN54, TSHB, TSNARE1, TSPAN1, TSPAN11, TSPAN33, TTC22, TTC36, TTC7B, TTK, TTLL12, TTLL6, TTYH3, TUBB2A, TUBGCP2, TULP1, TWF2, TYROBP, UBD, UBE2E3, UBE2L6, UBE2NL, UBE2Q1, UBE2S, UBE2T, UBL4A, UBN1, UBR5, UBTD1, UBTF, UBXN6, UCK1, UCK2, UCMA, UCN2, UCP1, UFM1, UFSP1, UGGT1, UGT1A9, UGT8, ULK1, UNC13B, UNC5A, UNC93A, UNK, UPF1, UPK1B, UQCC4, UQCRB, USH1C, USH1G, USHBP1, USP11, USP19, USP21, USP22, USP26, USP36, USP40, USP5, USP50, USP9Y, UTP20, VAMP1, VAT1, VCP, VCY, VDR, VN1R2, VPS13D, VPS39, VPS4A, VPS4B, VSIG8, VSTM2L, VWF, WBP1L, WDFY1, WDFY3, WDR1, WDR13, WDR38, WDR46, WDR73, WDR83OS, WDSUB1, WEE1, WFDC5, WFDC9, WFIKKN2, WNT2B, WNT7B, WTIP, WWC3, XPNPEP2, XPO1, XRCC1, XRCC2, XRRA1, YEATS2, YJU2, YJU2B, YOD1, YWHAH, YWHAZ, ZAR1, ZAR1L, ZBTB37, ZBTB8B, ZC3H11D, ZCCHC13, ZCCHC8, ZDHHC1, ZDHHC5, ZFP36, ZFP36L1, ZFPL1, ZFYVE1, ZG16B, ZGLP1, ZKSCAN1, ZMYND10, ZMYND15, ZNF157, ZNF160, ZNF212, ZNF219, ZNF264, ZNF267, ZNF280A, ZNF285, ZNF318, ZNF324B, ZNF337, ZNF35, ZNF366, ZNF385A, ZNF398, ZNF420, ZNF429, ZNF442, ZNF461, ZNF474, ZNF512, ZNF512B, ZNF514, ZNF560, ZNF563, ZNF580, ZNF595, ZNF624, ZNF653, ZNF667, ZNF678, ZNF683, ZNF687, ZNF691, ZNF696, ZNF71, ZNF718, ZNF74, ZNF750, ZNF76, ZNF772, ZNF774, ZNF783, ZNF792, ZNF804A, ZNF804B, ZNF837, ZNF843, ZNF99, ZNG1B, ZNRF3, ZSCAN23, ZSCAN5A, ZSWIM8
Column: peerj-08-9452-s002.xls-DE_mRNAs-ID
Caption: and 1,683 down-regulated and 2,017 DE mRNAs (1,027 up-regulated and 990 down-regulated) (Figs. 1A–1D; **Data S1**)  Differential profiling of lncRNAs and mRNAs in HG and NG-induced HRECs from microarray data  Click here for additional data file

Genes (123): ACBD5, AKT1S1, ARAP2, BCL7A, BMP8B, BNIP2, BTG2, CCNK, CD34, CDH5, CDKN1A, CEP57, CIC, CLDN12, CNN3, CNOT6L, COL4A4, CPEB3, CRK, CRKL, DAB2, DACH1, DDHD1, DUSP5, EDN1, EGR2, EPHA4, FBXO10, FLOT2, FNBP1L, FNIP2, FOXQ1, FSCN1, FUT4, FZD6, GALNT7, GBF1, GIGYF1, GNAQ, GTF2A1, HIP1, IL6R, IRAK1, JAK1, KCTD10, KIAA0513, KIAA1191, LIMA1, LIPA, LOXL2, LRRC59, LRRC8A, MAPK1, MARCKSL1, MCM7, MED14, MFN2, MIDN, MMP16, MMP2, MYC, NANOGNB, NPAS2, NPAT, NR1H3, OR9Q1, OSTM1, PAX9, PDZD11, PFKP, PGM2L1, PIM2, PLEKHO2, PLIN3, PLXNA1, PLXND1, POLR3D, PPAT, PPP1R15B, PPP6R1, PRDM15, PRRG4, PRUNE2, PTGS2, PTPN9, RAC3, RAP2C, RBM47, RCOR1, REST, ROCK1, RPRD2, SALL3, SEMA4B, SLC10A6, SLC16A9, SOCS5, SQSTM1, STON2, TANC1, TJAP1, TMEM170B, TMEM209, TNFAIP1, TNRC18, TRAPPC14, TUBB2A, UBR5, UGGT1, ULK1, UNK, VDR, VPS4A, VPS4B, WEE1, YOD1, YWHAH, YWHAZ, ZDHHC5, ZFP36L1, ZFYVE1, ZNF385A, ZNRF3
Column: peerj-08-9452-s003.xls-network-Node2
Caption: 35 miRNAs and 122 mRNAs were screened for building the ceRNA network. (Fig. 2; **Data S2**)  Construction of the ceRNA network  Click here for additional data file

Paper: PMC7331629
